Paper: PMC8876520
Source: Rummagene, which extracts columns of genes from supplementary tables. Genes are given as human symbols even where the study used another organism, and not in the table's order.

Column: ijms-23-02193.nxml--Transcription_Factor
Caption: transcription factors with at least one potential site determined by algorithm (p = 0.001) (**Table 1**)  Potential binding sites in BCL-xL promoterARNT::HIF1AASCL1Ahr::ArntArArntArntlAscl2Atoh1BACH2BCL6BBcl6CLOCKCTCFE2F1EGR1ELF1FOXA1HSF1IRF1KLF4KLF14MYCSP1YY1
Genes (16): IRF1, BCL6B, ASCL1, CTCF, SP1, HSF1, KLF4, FOXA1, KLF14, YY1, BACH2, ELF1, MYC, CLOCK, EGR1, E2F1
